Gene lists read by software from the paper's tables and supplementary files (Rummagene). Names were converted to human gene symbols, whatever the organism studied; row order is not kept.

Genes (452): HSPD1 RPS2 RPS7 CYC1 DNM1L CAPRIN1 ENO1 PGD FKBP4 COPB2 PA2G4 NUCLEOLIN TNC P4HB IPO5 FLNC AHSA1 RPL12 CCT7 CACYBP SEC13 CLTC CAPZB CAVIN1 RPS5 CCT4 VDAC2 PCBP1 TPP1 TAGLN2 SFN CKAP4 KHSRP NAP1L1 PSME1 TPM2 IMMT PYGL ATP5PD AHCY COPE XPO1 PLOD2 SAE1 HNRNPM PSMA5 TRIM28 WDR1 TFRC ESD KRT9 ARPC2 CAV1 PDCD6 CFL1 EIF4A1 GDI1 ATIC UBE2L3 EIF3B FKBP1A PFKP RPL18 HSPB1 UCHL1 ALDOA ESYT1 UAP1 ECHS1 RAN NSFL1C PSMD2 RRBP1 EIF4H ANXA6 TKT XRCC5 MACROH2A1 TXNDC5 DBI HSPA9 RPL8 AP2B1 IGF2R PRPF19 PGK1 FUBP3 TUFM HDGF RAB7A RPLP1 PSMA4 PHGDH KIF5B KRT18 COPA TLN1 HYOU1 MAPRE1 ACTN1 CTNNA1 SUPT16H PPM1G YBX3 PLEC RNH1 EHD1 SFPQ ENAH SF3B1 NASP EIF3I MSN HSD17B10 GPI TNPO1 YWHAG SLC38A2 MXRA7 SHMT2 CALR RPS3A XRCC6 RPL27 CDK1 CARHSP1 LAMB1 CSE1L U2AF2 HLA-B CAPG IFITM3 ACAT2 BASP1 CTSD IDI1 EEF2 RHOA CAPN2 PCBP2 MAP1B ACTR2 B2M PRKCSH JPT1 PDXK PRDX5 HNRNPL PYGB MYH9 PDIA6 HNRNPA2B1 MAPK1 HSPA5 CNN3 MYH10 TUBB SPTBN1 RPLP2 OTUB1 DBN1 MCM3 TMPO TWF1 PCMT1 TALDO1 PGM1 RPL6 TWF2 CTSA CBX3 LONP1 LRPPRC ACTN4 PSMA1 CSRP1 PDLIM1 DNAJC8 YWHAB ACTR3 RARS1 AHNAK CAND1 YWHAE ACAT1 MCM7 KPNA3 ETFA DPYSL2 HNRNPU NPM1 PLS3 SQSTM1 CRIP2 BUB3 GANAB ACTG1 FUS MYL6 NACA ANXA1 RPL5 PSMA2 ANXA5 G3BP1 EIF6 LMNB1 ENO2 APEX1 CCT6A FN1 EEF1B2 YWHAH MAP4 GSTP1 C1QBP G6PD GAPDH RPN1 DDX1 CLIC4 ARPC1B UBXN4 PARK7 MATR3 CDV3 IMPDH2 VCP SDHA CTSB PICALM TBCA EIF3M UBA1 TPM4 DYNC1I2 RPL3 MDH1 RPS24 ATP5F1A RPL7A GLO1 GMPS CCT8 ATP5F1B SNRPD1 HSP90AB1 NNMT VAT1 RPL22 HNRNPH3 H3C15 SH3BGRL3 SET AP1B1 PCM1 EPRS1 HINT1 SF3A1 IPO9 KRT1 LIMA1 PLIN3 YBX1 PAICS KRT8 TPI1 MCM4 ITGB1 ACLY S100A6 GNAI2 CCT3 CPNE1 YWHAZ PFN1 DDX6 TPM3 LRRC59 SYNCRIP VPS35 ALDOC EEF1G NUMA1 LDHA DNAJA1 TUBB6 CCT2 TAGLN TARS1 LGALS1 HARS1 SLC25A5 RPL4 FDPS HADHA RPLP0 HSP90B1 SURF4 PEA15 ZYX TUBB8 PTMA COPG1 BTF3 PGAM1 ILF3 MDH2 COTL1 DDX39B PKM RBM3 PCNA CANX HDLBP CAPN1 HSPA8 CORO1C PSMB1 CCT5 CAPZA1 GDI2 DLAT VIM CUTA ILF2 TCP1 UBE2N PRMT5 RPN2 LMNA NPLOC4 VDAC1 RTN4 RPS11 YWHAQ DHX9 PPA1 CTPS1 RPL23 TUBA1B RPL7 STAT1 CS RPS8 HNRNPH1 FLNA EZR SNX3 PRDX2 ERP29 EIF2S2 PPP2R1A CAST EIF2S1 NPEPPS HNRNPA3 DYNC1H1 MCM6 CTTN DNAJA2 TMOD3 COPB1 VCL FASN SPTAN1 CAPNS1 STMN1 RAD23B PDIA4 SNRPD3 HNRNPK RANBP1 LASP1 NAP1L4 HSP90AA1 HSPA4 AIP UQCRC1 SND1 CD44 KPNA2 TXNRD1 LDHB ARHGDIA PDIA3 SERBP1 PSMC1 RCN1 AARS1 PSME2 EIF4G1 SOD1 PHB2 AKR1B1 RPS15 VAPA PPIA KHDRBS1 RPL10 HNRNPR FLNB PRKDC HSPA1A CCN1 IARS1 PSMC4 MARCKS RPL10A EEF1D PAFAH1B2 RACK1 CALU KPNB1 NONO SLC25A3 IQGAP1 TUBB4B DDX5 HADH SERPINH1 PTBP1 HEXB GCN1 RPL21 SSRP1 RPS12 PEBP1 RTRAF IPO7 DPY30 CYB5R3 RPS3 ALYREF TXLNA BSG STIP1 CD59 STOML2 PTGES3 CAP1 CLIC1 CSTB H4C1 WARS1 PRDX1 VARS1 MVP PRDX4 OLA1 PUF60 RPS4X
Column: molecules-21-00148.nxml--Gene_Names
Caption: to IPA pathway analysis. A total of 486 molecular proteins were mapped using IPA (**Table 2**)  486 mapped molecular proteins by IPAAARSACAT1ACAT2ACLYACTA1ACTG1ACTN1ACTN4ACTR2ACTR3AHCYAHNAKAHSA1AIPAKR1B1ALDOAALDOCALYREFANXA1ANXA2ANXA5ANXA6AP1B1AP2B1APEX1ARF1ARHGDIAARPC1BARPC2ATICATP1A1ATP5A1ATP5BATP5HB2MBASP1BSGBTF3BUB3C14orf166C1QBPCACYBPCALRCALUCAND1CANXCAP1CAPGCAPN1CAPN2CAPNS1CAPRIN1CAPZA1CAPZBCARHSP1CASTCAV1CBX3CCT2CCT3CCT4CCT5CCT6ACCT7CCT8CD44CD59CDK1CDV3CFL1CKAP4CLIC1CLIC4CLTCCNN3COPACOPB1COPB2COPECOPG1CORO1CCOTL1CPNE1CRIP2CSCSE1LCSRP1CSTBCTNNA1CTPS1CTSACTSBCTTNCUTACYB5R3CYC1CYR61DBIDBN1DDX1DDX39BDDX3XDDX5DDX6DHX9DLATDNAJA1DNAJA2DNAJC8DNM1LDPY30DPYSL2DYNC1H1DYNC1I2ECHS1EEF1A1EEF1B2EEF1DEEF1GEEF2EHD1EIF2S1EIF2S2EIF3BEIF3CEIF3IEIF3MEIF4A1EIF4G1EIF4HEIF5AEIF6ENAHENO1ENO2EPRSERP29ESDESYT1ETFAEZRFASNFDPSFKBP1AFKBP4FLNAFLNBFLNCFN1FUBP3FUSG3BP1G6PDGANABGAPDHGARSGCN1L1GDI1GDI2GLO1GLUD1GMLGMPSGNAI2GNB2L1GPIGSTP1H2AFYH3F3A/H3F3BHADHHADHAHARSHDGFHDLBPHEXBHINT1HIST1H1CHIST1H2BLHIST2H2ACHLA-AHLA-BHMGB1HN1HNRNPA1HNRNPA2B1HNRNPA3HNRNPH1HNRNPH3HNRNPKHNRNPLHNRNPMHNRNPRHNRNPUHSD17B10HSP90AA1HSP90AB1HSP90B1HSPA4HSPA5HSPA8HSPA9HSPB1HSPD1HYOU1IARSIDI1IFITM3IGF2RILF2ILF3IMMTIMPDH2IPO5IPO7IPO9IQGAP1ITGB1KHDRBS1KHSRPKIF5BKPNA2KPNA3KPNB1KRT1KRT18KRT8KRT9LAMB1LASP1LDHALDHBLGALS1LMNALMNB1LOC102724594/U2AF1LONP1LRPPRCLRRC59MAP1BMAP4MAPK1MAPRE1MARCKSMARSMATR3MCM3MCM4MCM6MCM7MDH1MDH2MSNMVPMYH10MYH9MYL12ANACANAP1L1NAP1L4NASPNCLNME1-NME2NNMTNONONPEPPSNPLOC4NPM1NSFL1CNUMA1OLA1OTUB1P4HBPA2G4PABPC1PAFAH1B2PAICSPARK7PCBP1PCBP2PCM1PCMT1PCNAPDCD6PDE6HPDIA3PDIA4PDIA6PDLIM1PDXKPEA15PEBP1PFKPPFN1PGAM1PGDPGK1PGM1PHB2PHGDHPICALMPKMPLECPLIN3PLOD2PLS3PPA1PPIAPPM1GPPP1CAPPP2CAPPP2R1APRDX1PRDX2PRDX4PRDX5PRKCSHPRKDCPRMT5PRPF19PSMA1PSMA2PSMA4PSMA5PSMA7PSMB1PSMC1PSMC4PSMD2PSME1PSME2PTBP1PTGES3PTMAPTRFPUF60PYGBPYGLQARSRAB11ARAB1BRAB7ARAD23BRANRANBP1RARSRBM3RCN1RHOARNH1RPL10RPL10ARPL12RPL18RPL21RPL22RPL23RPL27RPL3RPL4RPL5RPL6RPL7RPL7ARPL8RPLP0RPLP1RPLP2RPN1RPN2RPS10RPS11RPS12RPS15RPS2RPS24RPS27ARPS3RPS3ARPS4XRPS5RPS7RPS8RPSARRBP1RTN4S100A6SAE1SDHASEC13SEPT2SEPT7SEPT9SERBP1SERPINH1SETSF3A1SF3B1SFNSFPQSH3BGRL3SHMT2SLC25A3SLC25A5SLC25A6SLC38A2SND1SNRPD1SNRPD3SNX3SOD1SPTAN1SPTBN1SQSTM1SSRP1STAT1STIP1STMN1STOML2SUPT16HSURF4SYNCRIPTAGLNTAGLN2TALDO1TARSTBCATCP1TFRCTKTTLN1TMOD3TMPOTNCTNPO1TPI1TPM2TPM3TPM4TPP1TRIM28TRMT1TUBA1BTUBBTUBB4BTUBB6TUBB8TUFMTWF1TWF2TXLNATXNDC5U2AF2UAP1UBA1UBE2L3UBE2NUBXN4UCHL1UQCRC1VAPAVARSVAT1VCLVCPVDAC1VDAC2VIMVPS35WARSWDR1XPO1XRCC5XRCC6YBX1YBX3YWHABYWHAEYWHAGYWHAHYWHAQYWHAZZYX

Genes (476): SH3BGRL3 ARPC1B PDIA6 RPS5 G3BP1 LRRC59 CTSA CRIP2 RPS27A NAP1L1 TAGLN GLO1 DNAJC8 UBE2L3 DDX1 CAPRIN1 PHB2 ERP29 CTNNA1 ARHGDIA PDIA4 RARS1 MCM3 IGF2R HARS1 NPM1 PSMA5 GDI2 CD44 RHOA HNRNPA3 ESYT1 WARS1 XRCC6 EEF1D KHDRBS1 COPA IDI1 FLNA PPP2R1A ACLY STIP1 ATIC CUTA PYGL FUS PDIA3 PDCD6 FUBP3 PRDX5 PEA15 CSTB PHGDH WDR1 MDH1 H2BC13 RAB1B EIF4G1 TMPO YWHAG FKBP1A HSPA8 OLA1 IPO9 HYOU1 RAB11A H1-2 CD59 TUBB FLNC MARCKS KPNB1 CTSB RPS11 PGAM1 SLC25A5 HSPA5 PCBP1 GLUD1 VCP TXLNA LMNB1 PSMD2 RAB7A EEF1G UCHL1 IFITM3 CANX PCM1 TRMT1 CARHSP1 LMNA ARPC2 TARS1 EZR AKR1B1 AHCY GCN1 FDPS DDX39B RPS7 EEF1B2 JPT1 EIF3M XRCC5 SHMT2 HNRNPH3 CAPN2 HNRNPL RPS12 RPS4X MSN LDHA FN1 RPL7 VARS1 PGD PLOD2 SF3B1 SQSTM1 VCL PRKCSH SPTAN1 DDX3X MACROH2A1 CORO1C HLA-A HDGF ANXA5 YWHAQ PSMC4 HDLBP SEPTIN7 TWF1 HINT1 ACTR3 SNRPD3 YWHAH PDXK RPLP0 EIF3B CAND1 SERBP1 LRPPRC PGM1 SEPTIN9 CAV1 SPTBN1 EIF3C B2M SEC13 ANXA1 NNMT S100A6 RPL22 PPP1CA RPSA DPY30 CTTN MCM7 RPL18 PSMB1 CCT2 DDX5 BSG IARS1 HADH CDV3 ENO2 CCN1 PDLIM1 TRIM28 ATP5F1A IMPDH2 ITGB1 SLC38A2 PPIA CLTC RPS8 PRDX4 CFL1 HSPA4 COPB1 TPM3 SET CCT4 HNRNPU U2AF2 VAT1 HNRNPM ACTN4 EEF2 CACYBP PLEC UBXN4 GNAI2 EIF4H CAPZB HADHA CNN3 AP1B1 CBX3 DLAT ACTR2 RRBP1 RPS24 PKM HSPB1 HEXB CKAP4 YWHAB EHD1 IMMT TUBB8 PSMA1 NASP KPNA3 GSTP1 ACAT2 RPL3 SERPINH1 SND1 VAPA PLIN3 CSE1L CAPG KRT9 DBI ARF1 HSD17B10 SUPT16H PTMA CCT5 GPI LASP1 FLNB IPO7 ANXA2 VPS35 DDX6 KRT1 STMN1 EIF2S2 KRT18 DNAJA2 PICALM YBX3 PPA1 MAPK1 SNX3 CCT6A SAE1 CS CTPS1 CSRP1 EIF3I GAPDH TWF2 KIF5B STOML2 RBM3 HNRNPA1 ILF2 PSMA2 CAP1 PSME2 LONP1 PRMT5 ANXA6 PGK1 SDHA RTRAF ENAH PAICS GMPS ALYREF YBX1 TUBA1B PRDX1 CAPNS1 BTF3 GML TKT YWHAE PSME1 DNAJA1 NPLOC4 TPM2 RPL7A CYB5R3 G6PD BASP1 RAD23B CLIC4 PPP2CA RPS10 PSMA4 UQCRC1 RPLP2 PSMA7 RPL27 PCMT1 ZYX ECHS1 ILF3 NAP1L4 PABPC1 ACTA1 TAGLN2 ACAT1 PRPF19 COTL1 TPP1 PTGES3 PPM1G PCBP2 CALU NUMA1 YWHAZ MAP4 MCM4 OTUB1 PUF60 ETFA NONO KPNA2 AHNAK TLN1 SFPQ UAP1 AIP VDAC2 RPN2 TALDO1 GANAB CCT3 C1QBP RPN1 SOD1 PEBP1 TNPO1 MATR3 RPL6 RPL12 RPS15 SF3A1 COPB2 FKBP4 TMOD3 DHX9 CPNE1 ENO1 RPL21 MYH10 ACTN1 SFN AARS1 HNRNPK COPE HSP90AB1 AP2B1 CCT7 RACK1 CLIC1 TUBB6 UBA1 XPO1 RAN PTBP1 DPYSL2 MVP HSPD1 IQGAP1 TXNDC5 STAT1 RPLP1 RPL10A SNRPD1 DYNC1H1 RPL5 MYL12A PAFAH1B2 VDAC1 KRT8 SURF4 VIM EPRS1 PARK7 AHSA1 PFN1 CDK1 PFKP EIF5A ACTG1 ALDOA HNRNPR FASN LAMB1 BUB3 HLA-B NME1-NME2 RPS3A HNRNPH1 RTN4 TUBB4B ATP5F1B RPL23 ALDOC CAPN1 UBE2N RPL4 TPI1 ATP1A1 HSP90AA1 EIF6 P4HB HMGB1 DYNC1I2 HSP90B1 PRKDC HNRNPA2B1 NPEPPS EEF1A1 TCP1 LDHB MDH2 TBCA ATP5PD RPL10 CALR PDE6H PLS3 RANBP1 MAP1B DBN1 NSFL1C SYNCRIP RPS3 PYGB PCNA SLC25A6 MAPRE1 GDI1 LGALS1 COPG1 KHSRP RNH1 CAVIN1 PSMC1 RPS2 RPL8 DNM1L CYC1 RCN1 IPO5 NUCLEOLIN CAPZA1 ESD HSPA9 SSRP1 EIF4A1 CCT8 TUFM H2AC20 APEX1 MYH9 MCM6 SLC25A3 TNC PA2G4 CAST EIF2S1 TFRC NACA PRDX2 TPM4
Column: molecules-21-00148.nxml--Symbol

Paper: PMC6273696
